Paper: PMC10521976
Source: Rummagene, which extracts columns of genes from supplementary tables. Genes are given as human symbols even where the study used another organism, and not in the table's order.

Column: pone.0291942.s002.xlsx-Sheet_1-CGC_Translocation_Partner
Caption: **S2**  3D-HT-29 common single nucleotide variations.(XLSX)  Click here for additional data file
Genes (9): BCL6, ETV6, EWSR1, MECOM, MYC, NFIB, NUTM1, PPARG, RET

Column: pone.0291942.s005.xlsx-RepAvsInitial-Gene; pone.0291942.s005.xlsx-RepAvsInitial-HGNC_HGNC_ID; pone.0291942.s005.xlsx-RepAvsInitial-HGNC_Ensembl_Gene_ID; pone.0291942.s005.xlsx-RepAvsInitial-HGNC_Ensembl_ID_supplied_by_Ensembl
Caption: S4 and **S5**  3D-HCT-116 two times enriched SNV list in each replicate compared to initial.(XLSX)  Click here for additional data file
Genes (5): DYRK4, MMAA, NOTCH4, PSKH1, SACK1H

Column: pone.0291942.s005.xlsx-RepCvsInitial-Gene; pone.0291942.s005.xlsx-RepCvsInitial-HGNC_HGNC_ID; pone.0291942.s005.xlsx-RepCvsInitial-HGNC_Ensembl_ID_supplied_by_Ensembl
Caption: S4 and **S5**  3D-HCT-116 two times enriched SNV list in each replicate compared to initial.(XLSX)  Click here for additional data file
Genes (5): KCNJ16, MMAA, NOTCH4, PSKH1, SACK1H

Column: pone.0291942.s003.xlsx-common_variants-CGC_Translocation_Partner
Caption: S2 and **S3**  3D-HCT-116 common single nucleotide variations.(XLSX)  Click here for additional data file
Genes (20): ALK, BCL6, BRAF, COL1A1, ETV6, EWSR1, FOXO1, KMT2A, MRTFA, NUP214, NUP98, PAX5, PDGFRB, PLAG1, RARA, RET, RUNX1, TFE3, TRB, WWTR1
